Paper: PMC9886283 (part 48 of 238)
Gene lists read by software from the paper's tables and supplementary files (Rummagene). Names were converted to human gene symbols, whatever the organism studied; row order is not kept.

Column: Table1.XLSX-target_module_up_symbol-Unnamed_223
Caption: Click here for additional data file
Genes (2441): A2M AAAS AACS AAK1 AAMDC AASDHPPT AASS AATF ABCB9 ABCC5 ABCC8 ABCD3 ABCE1 ABCF1 ABCF2 ABHD11 ABHD14A ABHD17A ABHD4 ABHD6 ABHD8 ABI2 ABI3BP ABR ACAA1 ACACA ACAD10 ACBD4 ACLY ACOT8 ACOT9 ACSL3 ACSL5 ACTN2 ACTR1B ACTR6 ACTR8 ACVR2A ACVRL1 ADAM10 ADAM11 ADAM17 ADAM23 ADAM30 ADAMTS2 ADAMTS8 ADAMTSL2 ADAP2 ADARB2 ADAT1 ADCY2 ADCY3 ADCY9 ADGRB1 ADGRE5 ADGRL4 ADIRF ADM2 ADO ADORA1 ADPGK ADRA2A ADRB2 ADSL ADTRP AFAP1 AFDN AFF4 AFG2B AFG3L2 AGFG2 AGGF1 AGL AGR2 AGRN AHCY AHNAK AHR AK1 AKAP10 AKAP11 AKAP12 AKAP13 AKAP7 AKAP8L AKAP9 AKR1C1 AKR7A3 ALDH1L1 ALG5 ALG8 ALKBH1 ALMS1 ALOXE3 ALS2CL AMDHD2 AMZ2 ANAPC13 ANAPC5 ANGPTL2 ANKLE2 ANKMY1 ANKRD10 ANKRD12 ANKS1A ANKZF1 ANO2 ANP32A ANP32B ANXA9 AOC2 AP1B1 AP1G2 AP2S1 AP4E1 AP5Z1 APBB1 APBB2 APEH APEX2 APOBEC2 APOBR APRT ARAF ARAP1 ARB2A ARC AREG AREL1 ARF6 ARFGAP1 ARFGAP2 ARFIP2 ARGLU1 ARHGAP17 ARHGAP32 ARHGAP35 ARHGAP44 ARHGDIG ARHGEF15 ARHGEF16 ARHGEF2 ARHGEF4 ARHGEF7 ARID5B ARK2N ARL15 ARL4C ARL6IP1 ARL6IP5 ARMCX2 ARMCX4 ARMCX6 ARMH3 ARPC1A ARPC1B ARPC3 ARPC5L ARSA ARVCF ASAH1 ASF1B ASH1L ASIC2 ASNS ASPN ASTE1 ATAD2 ATF1 ATF3 ATF4 ATF5 ATG13 ATG2A ATG4A ATG5 ATG7 ATP11B ATP13A1 ATP1B1 ATP2B2 ATP2B4 ATP5F1B ATP5F1C ATP5IF1 ATP5MC2 ATP5MJ ATP6AP1 ATP6V0A1 ATP6V1B2 ATP6V1E1 ATP6V1H ATPAF2 ATRNL1 AUNIP AVEN AVPR1A AZIN1 B2M B3GALT4 B3GAT3 B3GNT3 BAALC BAD BAHD1 BAMBI BANF1 BATF3 BAX BAZ1A BBOX1 BCAN BCAP31 BCAS2 BCHE BCL2 BCLAF1 BCR BCS1L BEST1 BEX1 BEX3 BHLHE40 BIK BIRC2 BIRC5 BLCAP BLMH BLTP2 BMAL2 BMI1 BMP4 BMPR2 BMX BNC1 BNC2 BNIP3 BORA BPNT2 BRCA2 BRD2 BRD3OS BRD8 BRPF1 BRSK2 BSDC1 BST1 BST2 BTBD1 BTG2 BUB1 BUB1B BUB3 BYSL C14orf132 C17orf75 C1QA C1orf159 C2CD2 C2CD2L C2CD3 C2orf68 C2orf72 C3orf52 C5orf15 C9orf40 CA11 CA14 CA4 CAB39L CABP1 CABYR CACFD1 CACNA1D CACNA1G CACNA1H CACNB3 CACNB4 CACNG2 CACTIN CADM3 CALB1 CALB2 CALCOCO2 CALCRL CAMK1D CAMK1G CAMSAP2 CAMTA2 CAND1 CAPN1 CAPN15 CAPN2 CAPN3 CAPZA2 CARS1 CASC3 CASK CAST CBFB CBLB CBLC CBLN1 CBR1 CBR3 CBS CBX7 CCDC134 CCDC177 CCDC186 CCDC57 CCDC68 CCDC92 CCL16 CCL8 CCN4 CCN5 CCNA1 CCNA2 CCNB2 CCND1 CCND3 CCNE2 CCNF CCNG2 CCNT1 CCP110 CCPG1 CCRL2 CCT3 CCT4 CCT7 CD163 CD28 CD2AP CD2BP2 CD3E CD3G CD47 CD52 CD8A CD9 CDADC1 CDC123 CDC14A CDC16 CDC25A CDC25B CDC42 CDC42EP1 CDC42EP3 CDC5L CDC6 CDCA4 CDCA8 CDH13 CDH15 CDH2 CDH22 CDH6 CDH9 CDIP1 CDK11A CDK14 CDK18 CDK20 CDK5 CDK5R1 CDK7 CDK9 CDKN3 CDR2L CEBPD CEBPG CEBPZ CELSR1 CENPA CENPE CENPF CENPM CEP162 CEP164 CEP170 CEP295 CEP57 CEP68 CEP70 CERK CFAP20 CFAP410 CFAP46 CFAP74 CGRRF1 CHCHD7 CHD1 CHEK2 CHFR CHGA CHKB CHMP5 CHN1 CHP1 CHPF2 CIC CINP CIRBP CKS1B CKS2 CLBA1 CLCF1 CLDN5 CLDN7 CLEC10A CLEC16A CLEC1A CLEC2B CLEC7A CLK4 CLPTM1 CLSTN3 CLTA CLTB CMC2 CNIH1 CNKSR1 CNKSR2 CNN1 CNNM4 CNOT7 CNOT9 CNP CNPY3 COA1 COBL COG4 COIL COL15A1 COL1A2 COL21A1 COL3A1 COL4A2 COL6A1 COL6A2 COL9A1 COMMD3 COPB2 COPE COPS2 COPS3 COPS6 COQ10B COQ6 COQ8A COX11 COX4I1 COX6B1 COX6C CPED1 CPNE6 CPT1A CPVL CREB3 CREBL2 CRIM1 CRIP1 CRTAP CRY1 CRYBG3 CRYM CRYZ CSAD CSE1L CSK CSNK1E CSNK1G2 CSNK2A1 CSPG4 CSPG5 CSTA CSTF1 CSTF2 CSTPP1 CTBS CTDP1 CTDSP1 CTIF CTNNA1 CTNNA2 CTNNAL1 CTNNBIP1 CTNNBL1 CTNS CTRL CTSB CTSH CUL3 CUL7 CXCL14 CXCL2 CXCL5 CXCR4 CXXC1 CYB5A CYB5B CYP2D6 CYRIA CYRIB CYTH1 CYTH4 DAAM2 DAGLA DAP3 DAPK3 DARS2 DBF4 DBN1 DBNDD1 DBR1 DBT DCAF4 DCAF8 DCBLD2 DCLK2 DCLRE1C DCP1A DCP2 DCTD DCTN4 DCTN5 DCXR DDIT3 DDR1 DDX11 DDX42 DDX46 DDX5 DDX60 DEF6 DEK DELE1 DENND2D DENR DESI1 DFFB DGAT1 DGKG DGKI DGKQ DHDDS DHX15 DHX16 DHX29 DHX32 DHX35 DIP2C DIPK2B DKC1 DKK2 DLG2 DLGAP4 DLGAP5 DLX5 DMAC2L DMPK DMTF1 DNAJB12 DNAJB2 DNAJC1 DNAJC28 DNAJC4 DNAJC7 DNAJC8 DNAJC9 DNAL4 DNASE1L1 DNMBP DNMT1 DNMT3A DNTTIP2 DOC2A DOCK1 DOCK2 DOCK4 DOCK9 DOK4 DPF2 DPH5 DPP4 DPYD DPYSL3 DRG2 DSCC1 DSG2 DSP DSTN DSTYK DTX3 DUSP11 DUSP26 DUSP5 DVL1 DYM DYNLL1 DYNLRB1 DYRK1B DYRK3 E2F4 E2F5 E4F1 EAPP ECE1 ECI2 EDAR EDEM1 EDF1 EDNRA EDRF1 EEF1D EFCAB11 EFCAB14 EFNA4 EFNB3 EFR3A EFS EGF EGFR EGLN1 EGLN3 EGR3 EIF2AK3 EIF2S1 EIF2S3 EIF4A1 EIF4B EIF4G1 EIF4H ELAPOR1 ELF2 ELL ELMO2 ELOVL6 EMC3 EMC8 EML3 EMP2 EMSY ENDOG ENO1 ENOSF1 ENPP1 ENTPD1 ENTPD3 ENTREP2 ENTREP3 ENY2 EPB41L2 EPB41L5 EPCAM EPHA1 EPM2A EPRS1 EPS15 ERBB4 ERC1 ERC2 ERCC6L ERCC8 ERGIC2 ERH ERN1 ERO1A ESPL1 ESR2 ESRRA ESYT1 ETAA1 ETFB ETV3 ETV6 EVL EVPL EXOC7 EXOSC7 EXOSC9 EXPH5 EZH2 F10 F13A1 F2RL1 FADS1 FAIM FAM149B1 FAM174C FAM222B FAM3A FAM50A FAM53C FAM8A1 FAN1 FANCG FANCI FASTKD5 FAXDC2 FBXO42 FBXO9 FCER1G FCGR2B FCGR3B FCMR FDPS FDXR FEZ2 FEZF2 FGF12 FGF5 FGF7 FGFR3 FGFR4 FH FHL2 FIBP FIG4 FILIP1L FJX1 FKBP14 FKBP1B FKBP3 FKRP FLI1 FLII FLOT2 FLRT1 FLT4 FMNL1 FOLR1 FOS FOXC2 FOXF2 FOXI1 FOXJ3 FOXK2 FOXO3 FOXO4 FPGS FRAT1 FRK FRMD4A FRMPD4 FRYL FRZB FSD1 FSTL3 FTSJ3 FUBP1 FUCA1 FUS FUT1 FZR1 GAA GAB1 GABARAPL2 GABPB1 GABRA2 GABRD GABRG3 GAD1 GAD2 GADD45A GAGE1 GALNT12 GALNT6 GAN GAR1 GAREM1 GARRE1 GASK1B GATA2 GBP1 GCC1 GCDH GCKR GCN1 GCNT1 GDAP1 GDI1 GDPD5 GEMIN2 GET1 GET3 GFOD1 GGNBP2 GIMAP4 GIPC1 GJB3 GJC1 GJC2 GLOD4 GLRX GLRX5 GLT8D2 GMEB2 GMNN GNA15 GNAO1 GNB5 GNPDA1 GOLGA3 GOLGB1 GOLPH3 GOLT1B GOSR2 GOT1 GPALPP1 GPATCH2L GPATCH3 GPATCH8 GPC1 GPD1L GPER1 GPLD1 GPM6A GPR107 GPR137 GPR153 GPR157 GPR176 GPR63 GPRASP1 GPRC5A GPX2 GPX7 GRAMD1C GRB2 GRHL2 GRIA4 GRIK1 GRIN2C GRM3 GRN GRPEL1 GSDMB GSS GSTA1 GTF2H1 GTF2H5 GTF3C5 GTPBP4 GTSE1 GYG1 H1-2 H2AC8 H2AZ2 H2BC12 H2BC21 HAAO HABP4 HACD1 HACD3 HAPLN1 HARS2 HAUS4 HAUS6 HAX1 HBB HBP1 HCCS HDAC1 HDAC11 HDAC2 HDC HDDC2 HDHD5 HEATR1 HECTD3 HERC2 HERC6 HES2 HEXA HIC1 HIF1AN HIF3A HINFP HIP1 HIPK3 HK1 HLA-B HLA-DRB1 HLF HLX HMG20A HMGA1 HMGA2 HMGCR HNRNPA1 HNRNPA2B1 HNRNPD HNRNPM HNRNPR HOMER2 HOPX HOXA2 HOXA3 HOXA5 HOXA6 HOXB7 HOXC4 HOXC6 HP HPF1 HPN HPS1 HPS4 HRK HS2ST1 HS3ST2 HS6ST1 HSF4 HSP90B1 HSPA13 HSPA1A HSPA1L HSPB3 HSPB6 HSPBAP1 HSPE1 HSPH1 HTATSF1 HTR1E HTRA2 HUS1 HYAL3 HYOU1 IARS2 ICAM1 ICAM3 ICAM5 ICMT ICOSLG IDH3G IDI1 IDS IDUA IER3 IFI44 IFIT3 IFITM2 IFRD2 IFT20 IFT22 IFT52 IFT74 IGF1R IGF2BP2 IGF2R IGFBP4 IGSF9B IK IKBKB IKBKE IKZF3 IKZF5 IL10RA IL12RB2 IL13RA1 IL1A IL1B IL1R1 IL20RA IL24 IL33R IL7 ILKAP IMMT IMP3 IMPA1 ING2 INKA2 INPP4B INPP5A INPP5E INPP5J INPP5K INPPL1 INSIG1 INTS11 INTS3 INTS6 INTS8 INVS IP6K1 IPO13 IPO7 IQSEC2 IRF1 IRF3 IRF6 IRF7 IRF9 IRX4 IRX5 ISG15 ISYNA1 ITCH ITGA1 ITGA5 ITGAE ITGB1BP1 ITGB3BP ITGB5 ITGBL1 ITIH5 ITK ITM2C IVD IZUMO4 JADE2 JAG2 JAK1 JMJD6 JOSD1 JUN KANK2 KANSL2 KAT8 KBTBD2 KCNA1 KCNA5 KCNAB2 KCNAB3 KCNB1 KCNC1 KCND3 KCNJ3 KCNJ6 KCNJ8 KCNJ9 KCNK15 KCNN1 KCTD12 KCTD13 KCTD14 KCTD17 KCTD5 KDELR2 KDELR3 KDM4A KDM4D KDM5A KDM6A KDM7A KDR KEAP1 KHDC4 KHDRBS1 KHDRBS2 KHNYN KIAA0319 KIAA0319L KIAA0753 KIAA1549L KIF1B KIF20A KIF20B KIF2A KIF5C KIRREL1 KIT KITLG KLF13 KLHDC2 KLHL12 KLHL21 KLHL9 KLRB1 KMT2A KNOP1 KPNA2 KPNA4 KPNA6 KREMEN2 KRIT1 KRT19 KRT2 KRT32 KRT9 LAIR1 LAMA3 LAMB3 LANCL1 LARP1 LARS2 LASP1 LAT2 LATS1 LBH LBR LCAT LCN2 LCOR LDAH LDB3 LDHA LDOC1 LETM1 LETMD1 LGALS8 LGMN LIG1 LILRB5 LIN37 LIN7B LINS1 LIPA LIPG LMAN2L LMBR1L LMBRD1 LONP1 LPXN LRCH3 LRFN3 LRP10 LRP1B LRP2BP LRRC1 LRRC40 LRRC59 LRRC61 LRRFIP1 LRRFIP2 LRRK1 LRRN2 LRRTM4 LSG1 LSM1 LSM14A LSM2 LSM3 LSM6 LTF LUC7L2 LY6H LY96 LYN LYPD3 LYRM1 LYRM4 LYVE1 M6PR MACF1 MACO1 MAFG MAGEL2 MAGI2 MAK MAK16 MAL MAML1 MAN2B1 MAN2B2 MAN2C1 MAP1A MAP2K2 MAP2K6 MAP3K11 MAP3K13 MAP3K7CL MAP3K8 MAP4K3 MAP7D1 MAPK14 MAPK8IP1 MAPK8IP2 MAPKBP1 MAPRE1 MARK1 MAST2 MAT2A MATN1 MAU2 MBD1 MBTD1 MC4R MCL1 MCM7 MCOLN1 MCPH1 MCTS1 MDN1 ME2 ME3 MEA1 MED1 MED24 MED25 MEF2D MEIS2 METAP1 METRN METTL25B METTL2B MEX3D MFAP5 MGAT1 MGAT2 MGAT4B MGST3 MICALL1 MIER2 MINDY1 MINDY2 MINPP1 MKNK2 MKRN1 MKRN2 MLEC MLH1 MLLT11 MLX MLXIP MMACHC MMADHC MMP1 MMP15 MMP2 MMP27 MMP28 MNAT1 MOAP1 MOB3B MOG MOK MORF4L2 MOSPD3 MPC1 MPI MPPED1 MPRIP MPV17 MR1 MRE11 MRGBP MRM2 MRNIP MROH7 MRPL18 MRPL3 MRPL39 MRPL42 MRPL58 MRPS10 MRPS11 MRPS2 MRPS31 MRPS33 MRPS34 MRPS35 MRS2 MRTFB MS4A2 MSH6 MSL1 MSMO1 MSR1 MSRA MST1 MT1M MTDH MTFR1 MTHFD2 MTM1 MTMR9 MTOR MTSS2 MVD MX2 MXI1 MYBL1 MYBPH MYCBP2 MYCT1 MYDGF MYF5 MYL12A MYL5 MYL6B MYNN MYO10 MYO1D MYO9A MYOZ3 MZF1 N4BP1 N4BP2L1 NAA50 NAAA NADSYN1 NAE1 NALF1 NALF2 NAMPT NARS1 NARS2 NAT10 NAXD NBN NBR1 NCAM1 NCAPD2 NCAPD3 NCAPG NCBP1 NCF2 NCK2 NCKIPSD NCOA3 NDRG2 NDST1 NDUFAF4 NDUFB3 NDUFB5 NDUFS3 NDUFS8 NEB NECAB2 NECAP1 NECAP2 NECTIN3 NEIL1 NEK1 NEK3 NEMP1 NENF NEO1 NET1 NEU1 NEU3 NEUROD6 NF1 NFATC3 NFATC4 NFE2 NFE2L1 NFIB NFIL3 NFKB2 NFKBIB NFKBIE NFS1 NHERF1 NHLH1 NHLH2 NINL NIPA2 NIPAL3 NIPSNAP1 NIT1 NIT2 NLRP1 NME4 NME7 NMI NMRK1 NOAZFP NOC3L NOD2 NOL11 NOL3 NOL4 NOLC1 NOP16 NOSIP NOTCH2 NOTCH4 NOVA2 NOX4 NPC2 NPDC1 NPEPL1 NPM1 NPR3 NPTX1 NPY NR1H2 NR2C2 NR3C1 NRAS NRDC NRGN NRN1 NRSN2 NSL1 NSMF NSUN3 NSUN5 NT5C NT5C2 NTF3 NUCB2 NUDC NUDT1 NUDT18 NUDT9 NUP188 NUP205 NUP37 NUP43 NUP58 NUP62 NUP93 NXF1 NXPH3 NXPH4 OAS1 OAZ2 OCA2 ODC1 ODR4 OIP5 OMD OPTN OR12D2 OR12D3 ORAI3 ORC1 ORC2 ORC6 ORMDL2 OS9 OSER1 OSGIN1 OSMR OTUD3 OXA1L OXCT1 OXTR P2RX1 P4HTM PA2G4 PACC1 PACRG PACS1 PACSIN3 PAFAH1B1 PAFAH2 PAICS PAK1 PAOX PBK PBRM1 PBX3 PBXIP1 PCBP3 PCDH1 PCDH7 PCDHB11 PCDHB6 PCDHGC3 PCF11 PCNA PDAP1 PDE1B PDE4A PDE4D PDE7B PDE8A PDE8B PDGFA PDGFD PDGFRB PDIA2 PDIA5 PDK2 PDLIM1 PDLIM5 PDPK1 PDPR PDXK PDYN PEA15 PEMT PEPD PEX11A PEX16 PEX3 PFAS PFKFB1 PFKFB2 PFKL PFKP PGAM1 PGAP2 PGD PGM1 PGPEP1 PHACTR4 PHC1 PHF1 PHF2 PHF20L1 PHKG2 PHLDA1 PHYH PI4K2A PI4KA PIAS2 PIAS3 PID1 PIGP PIGQ PIGT PIH1D1 PIK3C2A PIK3C3 PIK3CA PIK3CB PIK3IP1 PIK3R1 PIN1 PIR PISD PITRM1 PKD2 PKIG PKP2 PLA2G12A PLA2G15 PLA2G6 PLA2R1 PLAAT4 PLAUR PLCB1 PLCB3 PLCG2 PLEC PLEKHA4 PLEKHF1 PLEKHG3 PLEKHM1 PLIN2 PLK1 PLK2 PLK3 PLOD2 PLP1 PLPPR4 PLS1 PLSCR1 PLXNB1 PMAIP1 PML PMM2 PMP2 PMPCA PMPCB PMVK PNKP PNO1 PNPLA4 PNRC1 PODXL2 POF1B POFUT2 POLA1 POLA2 POLD1 POLD2 POLE POLE2 POLI POLR1C POLR2D POLR2L POLR3D POLR3K POMP POMT1 POP5 PPARA PPFIA2 PPFIA3 PPFIBP1 PPIA PPIG PPP1CA PPP1CC PPP1R10 PPP1R11 PPP1R14B PPP1R16B PPP1R26 PPP1R37 PPP1R8 PPP2CA PPP2R2A PPP2R5C PPP2R5E PPP3CB PPP4R2 PPP6R1 PPT1 PRAF2 PRAMEF10 PRC1 PRDM2 PRDX1 PRDX4 PRDX6 PRKAB2 PRKAG1 PRKAG2 PRKAR1B PRKAR2A PRKCD PRKCH PRKCI PRKCQ PRKCZ PRKG1 PRKN PRKX PRMT1 PRMT5 PRMT7 PRPF19 PRPF39 PRPF40A PRPF6 PRPS1 PRPS2 PRR13 PRR15L PRR5 PRR7 PRRC2B PRRG2 PRRG4 PRSS16 PRSS23 PRUNE1 PSG2 PSKH1 PSMA3 PSMB1 PSMB3 PSMB6 PSMB7 PSMC2 PSMD8 PSMD9 PSME1 PSME4 PSMG1 PSPH PTCD1 PTCD2 PTCH2 PTDSS1 PTGDS PTGER2 PTGES2 PTGFR PTGIR PTGS1 PTGS2 PTK2B PTMS PTOV1 PTPN1 PTPN14 PTPN6 PTPN9 PTPRC PTPRO PTPRR PTTG1 PUM3 PUS1 PWP2 PXMP2 QDPR R3HCC1 R3HCC1L RAB11B RAB1A RAB1B RAB26 RAB27A RAB31 RAB36 RAB3GAP2 RAB4A RAB5A RABL3 RAD23B RAD51 RAD51AP1 RAD54B RAD9A RADX RAI2 RALYL RAMP2 RAMP3 RAP1GAP RAP2A RAPSN RARB RARG RASA2 RASA3 RASAL2 RASGRP1 RBFOX2 RBKS RBM14 RBM19 RBM41 RBM47 RBM5 RBMX RBP1 RBP4 RCC1L RCN1 RCN2 RCOR1 RDH11 RECK RECQL5 REEP1 REEP4 RELB REM1 RENBP RER1 RETREG1 RFK RFPL2 RFX3 RGL2 RGS11 RGS16 RGS5 RGS7 RHBDF2 RHOC RHOH RHOT1 RIC3 RIMS1 RIMS2 RIN2 RIPK1 RIT1 RMC1 RMND5A RNASEH2A RNASEL RNF138 RNF146 RNF170 RNF25 RNF6 RNFT2 RNH1 RNMT RNPS1 RO60 ROBO3 ROGDI ROR2 RP2 RPA1 RPA2 RPAP2 RPAP3 RPE RPIA RPL13 RPL13A RPL14 RPL17 RPL26 RPL27 RPL27A RPL30 RPL31 RPL35A RPL36 RPL36AL RPL4 RPL5 RPL8 RPLP1 RPLP2 RPN2 RPP30 RPP40 RPS14 RPS15A RPS2 RPS27A RPS27L RPS3A RPS4X RPS5 RPS6KB1 RPUSD2 RRM1 RRP15 RRP8 RRP9 RSAD1 RSAD2 RSF1 RSL1D1 RSRC2 RSU1 RTCA RTF1 RTN1 RTN3 RTP4 RTRAF RUNX1T1 RUNX2 RUSF1 RUVBL2 RYR2 S100A13 S100A14 S100A2 S1PR5 SACS SAFB SALL2 SAMD4B SAMSN1 SARAF SATB1 SBNO1 SCAF8 SCAMP3 SCARB1 SCCPDH SCD SCML1 SCN3B SCN4A SCP2 SCRIB SCRN3 SCYL3 SDAD1 SDHA SDHB SDHC SDHD SDR39U1 SEC11A SEC14L5 SEC23IP SEC24A SEC24C SEC31A SEC61A1 SEC63 SECISBP2L SELENOW SELL SERBP1 SERGEF SERINC1 SERPINA1 SERPINB1 SERPINB2 SERPINB6 SERTAD3 SESN1 SETD1B SETD3 SF3A1 SF3A2 SF3B2 SF3B3 SFN SFXN1 SGCA SGCB SGPL1 SGSH SH2D3A SH3BP2 SH3TC1 SHARPIN SHC1 SHCBP1 SHMT1 SHQ1 SIGLEC7 SIGLEC9 SIK1 SIK3 SIL1 SIPA1L1 SIRPA SIRT1 SIRT4 SIT1 SKAP2 SKIC8 SLBP SLC10A3 SLC11A2 SLC14A1 SLC14A2 SLC16A2 SLC16A3 SLC16A4 SLC17A6 SLC1A2 SLC1A4 SLC1A5 SLC22A17 SLC24A2 SLC24A3 SLC25A10 SLC25A11 SLC25A13 SLC25A16 SLC25A28 SLC25A3 SLC25A37 SLC25A46 SLC27A2 SLC27A3 SLC27A5 SLC29A1 SLC2A10 SLC2A11 SLC2A6 SLC2A9 SLC31A1 SLC31A2 SLC35A3 SLC35D2 SLC35E2B SLC35F2 SLC35F6 SLC37A4 SLC38A7 SLC39A8 SLC41A3 SLC4A2 SLC6A12 SLC6A16 SLC6A9 SLC7A1 SLC7A11 SLC7A4 SLC8B1 SLC9A2 SLC9A7 SLC9D1 SLFN12 SLITRK3 SMAD3 SMAD5 SMARCA1 SMARCA2 SMARCD2 SMARCE1 SMC3 SMC4 SMIM7 SMPX SMS SNAP25 SNAPC1 SNAPC3 SNAPC4 SNAPC5 SNCA SNCB SNF8 SNIP1 SNRNP70 SNRPN SNU13 SNUPN SNW1 SNX11 SNX17 SNX27 SON SORCS3 SORD SORL1 SOS2 SOSTDC1 SOX13 SOX2 SOX3 SOX4 SOX5 SP100 SP2 SPAG4 SPAG9 SPART SPATA2 SPATA7 SPG11 SPG21 SPG7 SPOP SPR SPRED2 SPRYD7 SPSB3 SPTAN1 SQOR SQSTM1 SRGAP3 SRM SRPK3 SRPRB SRRT SRSF3 SRSF7 SS18L2 SSBP1 SSBP2 SSBP3 SSNA1 SSX2IP ST3GAL1 ST3GAL5 ST6GALNAC2 ST6GALNAC4 ST7 ST8SIA3 STAM STAMBP STARD13 STEAP1 STEAP1B STEAP3 STIL STIMATE STK10 STK17A STK3 STK4 STMN1 STOM STS STX1A STX4 STXBP1 STXBP2 STYK1 SUCLG2 SUGCT SUGP2 SULF1 SULT1A1 SULT1A2 SUPT6H SUPT7L SUV39H1 SV2A SVEP1 SYK SYNCRIP SYNGR1 SYNGR3 SYNJ2BP SYP SYT5 TAB2 TACC3 TACSTD2 TADA3 TAF10 TAF1B TAF1C TAF5 TAF6L TAF9 TASL TATDN2 TBC1D17 TBC1D2B TBC1D31 TBC1D5 TBKBP1 TBL2 TBP TBX2 TBX5 TBXA2R TCEAL2 TCERG1 TCF4 TCIM TCIRG1 TCN1 TCTA TCTN1 TCTN3 TDG TDRKH TEDC2 TEK TERF2IP TERT TEX14 TEX264 TEX30 TFDP1 TFIP11 TGFB3 TGFBR1 TGFBR2 TGFBR3 TGFBRAP1 TGIF1 TGM3 THAP3 THBS2 THNSL1 THOC2 THOC7 THRA THUMPD2 TIAL1 TICAM1 TIMM10 TIMM17A TIMM17B TIMM22 TIMP2 TIPIN TLK1 TLR4 TM2D1 TM2D3 TM4SF1 TM7SF2 TMBIM4 TMCC1 TMCC2 TMCO1 TMED10 TMED2 TMED3 TMED9 TMEM106B TMEM115 TMEM121 TMEM131 TMEM134 TMEM147 TMEM14A TMEM168 TMEM177 TMEM187 TMEM33 TMEM35A TMEM50A TMEM53 TMEM59L TMEM80 TMEM8B TMLHE TMPO TMX1 TMX4 TNC TNFAIP2 TNFRSF11B TNFRSF17 TNFSF14 TNN TNNI3 TNNI3K TNNT2 TNPO2 TNPO3 TNS4 TNXB TOMM22 TOMM34 TOMM40 TOR1B TP53AIP1 TP73 TPCN1 TPGS2 TPP1 TPPP TPPP3 TPX2 TRA2B TRAK2 TRAM2 TRANK1 TRAPPC6A TRAPPC9 TREM1 TREM2 TRHDE TRIAP1 TRIB2 TRIM3 TRIM31 TRIM36 TRIM45 TRIM5 TRIM62 TRIP13 TRIP6 TRMT13 TRMT2A TRMT61A TSFM TSG101 TSHZ2 TSKS TSLIG2 TSPAN14 TSPAN3 TSPAN8 TSPYL5 TSR1 TTC1 TTC23 TTC31 TTC9 TTF2 TTLL1 TTLL7 TUBB2A TUBB3 TUBGCP2 TUBGCP5 TUFT1 TULP3 TXNDC9 TXNRD1 TYK2 TYRP1 TYW2 U2AF2 UBA3 UBAP1 UBE2B UBE2D3 UBE2E1 UBE2Q1 UBE2S UBE2V2 UBE3A UBE3B UBFD1 UBL5 UBR2 UBR7 UBXN4 UBXN7 UCHL1 UCHL5 UCK2 ULK1 UMPS UNC13B UNC50 UNC5C UNC93B1 UPP1 URB1 UROS USO1 USP1 USP14 USP19 USP32 USP33 USP47 USP6NL USP7 USP8 USP9X USPL1 UST UTP3 UVRAG VAMP5 VAMP8 VAPB VARS1 VAT1 VAV3 VCP VDAC2 VGF VKORC1 VNN1 VPS28 VPS33B VPS53 VRK1 VRK2 VWA8 WBP4 WDR1 WDR12 WDR18 WDR19 WDR3 WDR43 WDR44 WDR45 WDR48 WDR55 WDR7 WDR77 WDR82 WEE1 WFS1 WHRN WNT5B WNT6 WWC3 WWP1 WWTR1 XBP1 XPA XPC XPO4 XPO6 XRCC1 XRCC5 XYLT1 XYLT2 YLPM1 YOD1 YPEL5 YRDC YTHDF1 YTHDF2 YWHAB YWHAQ ZBED4 ZBED5 ZBED8 ZBTB11 ZBTB22 ZBTB25 ZBTB33 ZBTB38 ZBTB43 ZBTB44 ZBTB6 ZBTB7B ZC2HC1A ZC3H12A ZC3H14 ZC3H15 ZDHHC24 ZDHHC4 ZDHHC7 ZEB1 ZER1 ZFHX3 ZFP36 ZFP37 ZHX2 ZKSCAN8 ZMAT3 ZMAT5 ZMIZ2 ZMYM5 ZNF106 ZNF112 ZNF117 ZNF124 ZNF136 ZNF154 ZNF174 ZNF180 ZNF185 ZNF207 ZNF211 ZNF212 ZNF217 ZNF222 ZNF225 ZNF239 ZNF24 ZNF254 ZNF266 ZNF273 ZNF274 ZNF277 ZNF280B ZNF280D ZNF304 ZNF324 ZNF331 ZNF350 ZNF44 ZNF440 ZNF442 ZNF500 ZNF512B ZNF550 ZNF557 ZNF589 ZNF593 ZNF606 ZNF614 ZNF623 ZNF671 ZNF688 ZNF692 ZNF7 ZNF79 ZNF84 ZNF93 ZNHIT6 ZNRD2 ZSCAN31 ZSCAN32 ZSWIM8 ZWILCH ZXDC ZZEF1 ZZZ3
